Gene lists read by software from the paper's tables and supplementary files (Rummagene). Names were converted to human gene symbols, whatever the organism studied; row order is not kept.

Genes (3): EXOSC9, EXOSC2, EXOSC10
Column: 13756_2022_Article_1145.nxml--Label
Caption: four and five antibiotics. There were more susceptible isolates in latrine than stool samples (**2**)  Left pane: abundant resistance phenotypes (p1-p8); Right pane: Correlation and K–S p-values for all [21] phenotypes identified in latrine and stool samplesp1p2p3p4p5p6p7p8

Paper: PMC9392229
